Paper: PMC11279777
Gene lists read by software from the paper's tables and supplementary files (Rummagene). Names were converted to human gene symbols, whatever the organism studied; row order is not kept.

Column: pharmaceuticals-17-00941.nxml-Table_1-Analyte
Genes (5): TNFSF13B BTC IL3 IL7 IL18
